Paper: PMC3882889
Source: Rummagene, which extracts columns of genes from supplementary tables. Genes are given as human symbols even where the study used another organism, and not in the table's order.

Column: 1471-2164-14-654.nxml--Symbol
Caption: the number of species with conserved splicing within each group of orthologous genes. Figure **5**  Examples of human genes with splice orthologs across taxonomic subgroupsAADACNAT1AP2A2NAT2AMY2AA1BGALPIABOORM2HTTACEDSPPLPHN3AREG
Genes (14): AMY2A, AREG, ALPI, ABO, NAT2, AP2A2, DSPP, ACE, ORM2, ADGRL3, HTT, A1BG, NAT1, AADAC
